Source: Rummagene, which extracts columns of genes from supplementary tables. Genes are given as human symbols even where the study used another organism, and not in the table's order.

Genes (9): LMF1, RGS11, PIK3CA, MUC4, KRT82, PCDHGA3, MICA, BDP1, PRDM10
Column: NIHMS382270-supplement-1.pdf-1-bTrio_Gene
Caption: Membership of the Steering committee is provided in the **Supplementary Note**

Paper: PMC3408813
